Source: Rummagene, which extracts columns of genes from supplementary tables. Genes are given as human symbols even where the study used another organism, and not in the table's order.

Genes (5): C4A, RPS5, C3, PSMD1, C2
Column: ijerph-16-02986.nxml--Monitoring_Site
Caption: The spatial geometry and green coverage ratio of the monitoring sites are shown in **Table 1**  Spatial geometric parameters and greening condition of each monitoring siteS1S2S3S4S5C1C2C3C4

Paper: PMC6720810
